Source: Rummagene, which extracts columns of genes from supplementary tables. Genes are given as human symbols even where the study used another organism, and not in the table's order.

Genes (39): ANKRD37, ATP12A, C1QBP, C1QTNF9, C6orf89, CASP14, CDC73, CHURC1, CLPS, CRY2, DNAJC10, DSTN, DYNAP, FLRT2, GABBR1, GARIN6, HBQ1, HPCA, IGSF9, ITGAD, KAZN, LAPTM4B, LYPD2, MORF4L1, NME4, NMRK1, OR51B4, PDCD6IP, PDSS1, PLXNB1, RAB2A, RASL10A, RETSAT, SORL1, USP8, XPO4, ZC3H3, ZNF619, ZNF837
Column: biol-2022-0622-sm3.pdf-504-ARMC1
Caption: Supplementary Table 2

Genes (12): ADGRG7, GTSF1, HNF1B, IFNA17, ITGA10, NTSR1, OLA1, PAX5, PSKH2, SF3B2, UBE2M, YTHDC1
Column: biol-2022-0622-sm3.pdf-505-CLRN1-AS
Caption: Supplementary Table 2

Paper: PMC10290283 (part 7 of 7)
